Paper: PMC8546348
Source: Rummagene, which extracts columns of genes from supplementary tables. Genes are given as human symbols even where the study used another organism, and not in the table's order.

Column: DataSheet_4.csv--TF_name
Caption: Click here for additional data file
Genes (54): MNX1 E2F1 ASCL2 FOXO6 EZH2 TFAP2A SPDEF FOXP3 SIX4 HOXC11 LEF1 ZNF695 FOXM1 SCX HES6 NKX3-2 HOXC13 CREB3L4 GRHL2 PITX1 SOX12 SIX2 FOXH1 PAX2 INSM1 ARNT2 FOXA1 BATF DMBX1 ZNF296 E2F8 IRF7 OTX1 MXD3 WT1 FOXJ1 MYT1 EMX1 TONSL E2F2 CREB3L1 E2F7 HOXC10 LBX2 FOXD4 ZBED2 ETV7 SALL4 NKX6-1 OVOL1 MYBL2 LHX2 GATA3 SOX11

Column: DataSheet_3.csv--Tf
Caption: Click here for additional data file
Genes (59): NR3C1 DLX1 GRHL2 BCL11A TFAP2A ID1 BCL6 SOX13 KLF3 TGIF1 FOXE1 FOXQ1 KLF12 SOX2 ELF3 NR1D1 BHLHE40 EGR1 CEBPA HOXC4 ZNF219 GLI3 ZNF217 KRT7 TP63 RUNX1 IRF6 EHF KLF5 ZFHX3 MYC MNT HOXC8 SOX15 NFIC JUNB NFE2L1 FOSL2 SOX21 RARG SREBF1 SP3 SMAD3 NFATC4 FGFR3 PBX1 NFIB ZBTB7B STAT3 TP73 ZBTB7A RXRA ETS2 RARB DRC3 MAFG STAT6 HES1 NFE2L2
